Paper: PMC4137841
Gene lists read by software from the paper's tables and supplementary files (Rummagene). Names were converted to human gene symbols, whatever the organism studied; row order is not kept.

Column: cei0177-0571.nxml--Unnamed_0; cei0177-0571.nxml--B_cell_subsets
Caption: decreased production of IL-10 in memory B cells (P = 6·4 × 10−4; Table **5**)  Genetic regulation of interleukin (IL)-10 productionGenetic locusBACH2IL10IL2–IL21PTPN2PTPN22SH2B3
Genes (5): PTPN22, BACH2, IL10, PTPN2, SH2B3
